Source: Rummagene, which extracts columns of genes from supplementary tables. Genes are given as human symbols even where the study used another organism, and not in the table's order.

Genes (5): EMC10, EMC3, EMC4, EMC7, MMGT1
Column: 41418_2019_378_MOESM6_ESM.xlsx-trial_1-Unnamed_6; 41418_2019_378_MOESM6_ESM.xlsx-trial_2-Unnamed_6
Caption: Dataset 1

Genes (5): EMC10, EMC2, EMC3, EMC4, MMGT1
Column: 41418_2019_Article_378.nxml--Unnamed_0
Caption: CRISPR/Cas9 system, we generated null mutations for all genes encoding EMC components, namely CG2943 (emc**1**)  Summary of emc mutants phenotypesCategory 1EMC2EMC4EMC8/9Category 2EMC3EMC5Category 3EMC10

Paper: PMC7206144
